Source: Rummagene, which extracts columns of genes from supplementary tables. Genes are given as human symbols even where the study used another organism, and not in the table's order.

Genes (12): ADNP, C1QL2, CCND2, MT1G, PENK, PRAME, PRG4, PTGS2, RND3, RXRA, TIMP4, TRIM48
Column: 12672_2026_Article_4428.nxml-Table_7-Gene_ID; 12672_2026_Article_4428.nxml-Table_7-Gene_name

Genes (10): FMO1, FOXJ2, JPH4, KPNA3, MECP2, SETD3, TAOK1, USB1, WNT1, ZNF652
Column: 12672_2026_Article_4428.nxml-Table_10-Target_Gene

Paper: PMC12891306
